Gene lists read by software from the paper's tables and supplementary files (Rummagene). Names were converted to human gene symbols, whatever the organism studied; row order is not kept.

Genes (2069): RPL6 SCARB1 SPINK14 CFLAR PRTFDC1 ENC1 ACSL5 RCL1 CCL16 HSD11B1 TNFRSF10A PLAC1 RGS9 OTUD7A ZNF20 CD86 P4HA1 XCR1 SPAG1 ARHGAP35 ZNF212 EGFL6 FCGR3A NELL2 ZEB2 ACAA2 CCDC158 CHCHD4 MEF2C SSH1 HAVCR2 RYR2 PLEKHF1 PELI1 TNFSF10 NOTCH2 ADAM9 TANK GFOD1 KIF11 LTBP1 CCDC122 NARS2 SFMBT2 PLBD1 IL33R EVL MAPK10 STXBP4 MB QTMAN CHRNA5 RAB3C TMEM108 CCDC146 PHAX ATG4A GAB2 CCDC91 TXNRD3 SEL1L3 ADAMTSL3 ZBTB2 SRGAP3 EHD1 SYK OSBPL11 AGK ARHGAP23 VMP1 UTP4 VIPAS39 TNP1 COX10 SLC35B1 ADGRG3 EMC2 RABGAP1L SCD FAIM2 MMP20 PTGIS FGF18 ORAI2 SOX4 CABIN1 EDN1 TBKBP1 ITGA9 CDC25A ZNF878 TBXAS1 ARHGAP10 PTPN18 SPIRE1 PRDM11 RANBP3L CASP7 VCAN COL5A3 TNFAIP8 RASA1 ERN1 ZNF282 PTPN11 DUSP16 TPI1 TSPAN5 PLSCR1 CRYGS RPL7 BOLA3 ASB4 GFI1 SMG9 ITPRIPL2 SLC19A3 RAD51B ITGB1 CORO1C GNG4 TTI2 DNAJC18 POC1B-GALNT4 PDK4 DMGDH MORN2 IFNL1 PIWIL4 BFSP2 N4BP2 TMEM200B NSMCE2 AKT3 SPINK4 ATP8B1 ATOH8 TK2 RGS16 BLTP1 UST MACROH2A1 PRSS38 PCNX2 HMOX1 CMC1 IFNLR1 KIF5C LRRC28 ZC2HC1A WARS1 PCED1B NFIL3 PSTPIP1 FAM241A TMEM119 PTCHD1 SECISBP2L DAW1 ADAM20 PSMG2 ZCCHC2 TRIB1 CT47A7 ADGRD1 SOX30 DBH ITPR1 CH25H PLEKHA3 PHEX CHCHD6 ARHGAP22 COL3A1 CHRNA1 SEM1 TULP1 ARSD ENPP6 RPP14 TMPO CRYGB BCL2L14 SYN2 CYTIP ANKS1B SMARCA2 NID1 HDLBP BTD HELZ APLP2 KL TBC1D3B DACT2 HSD3B1 EIF2D FZD5 WDR59 HSDL2 ARL14EP PLPP1 PHLDA2 PALLD GNLY RALGAPA2 SP100 SPHK1 TMEM167A ZNF395 AK9 NAP1L3 FAM107B NLRX1 SUPT3H MGARP DGKH IL21 SF3A1 NCF4 C18orf54 P3H2 SRP14 MYO1B PTPN3 RNF122 GPR34 C3orf80 PLEKHS1 RRAGD PTDSS1 FAM111B CCL1 HECTD2 ANKRD28 LYST RNF115 CEP152 MTREX MT2A BCAR3 HDGFL3 VLDLR NTRK2 PBRM1 PRR4 BTLA LRRC2 FAM81A POU2AF1 ABCB8 DEUP1 JMJD4 CHORDC1 BCAS1 SLAMF1 NEURL1 SNX9 KLF10 SLA2 MAP3K2 OASL CCR5 ST8SIA1 SLC20A1 SMARCAD1 PHGDH COA1 ERP44 CDH17 GAS2L3 MYO1F TSPAN2 HORMAD2 CCL3L3 RASSF5 H3-5 XPOT PTAFR VAT1L MAN1A1 SNX5 EFNA5 SLC10A2 CLNS1A C1QL3 SCUBE2 ICA1 CXCR6 PHLDA1 PCMT1 UBASH3A SIPA1L1 IFT80 GLUL FCHO1 WDFY2 CFAP20DC SLC36A4 GPT2 CSGALNACT1 ZC3H12C GPR107 SPECC1L FARS2 CSF2 NIN OPCML NOL10 NHSL2 DNAJC8 NOXO1 GRAMD1B HSPA13 AHR GEM SLC7A5 ACTN4 BTAF1 POU3F3 MCCC2 AGO2 RAP1B SLC37A2 MCTP1 GRPEL2 POLR1E BLK EPC1 ANKRD33B BRMS1 MTSS1 RPL37A YARS1 KIRREL3 FCHO2 C2orf69 DAO TLCD3B LDAH AFF1 ANKRD46 WWOX MTERF3 HTRA2 FNBP1 RGS3 P2RX5 PDE7B LRRC20 ZNF79 MCOLN2 MOSMO CEBPA KIAA0825 TSPAN14 METTL8 TNFAIP3 TIGD6 BNC1 STAG2 ABCB5 VPS16 PLK1 SLAIN1 ITGAV CA5A C4orf51 TMC1 CCL26 UTP11 NAXD FES GMPPA TLCD5 PDZD8 TRIM45 CCL20 SLC19A2 CD84 NRP1 IL10 TXNDC15 NLRP6 AHI1 EGLN3 GGA2 PDLIM4 PLA2G12B NUDT16 SH3BGRL3 TACO1 ALKBH8 IL33 HAVCR1 GMDS GALNT4 STOM COL6A3 SLAIN2 CIDEA HERPUD1 KCTD16 RPS6KA1 TTI1 FRS2 HIVEP3 ARF6 NNT UCHL5 ARIH2 MAMLD1 SMOX SLC9A4 ULK4 TRAT1 BZW2 RGS1 ERVFRD-1 CADM1 DMRTA2 STING1 OGA MAPK4 CLIC3 DOCK5 MLF1 POLI HEXB SMC3 C10orf67 ST6GALNAC3 COPG2 ARSB TRIM36 ADAMTSL4 PXK PFN4 KIF13B ABHD12 CLEC16A ACY1 IL17F IKBKB SLC39A8 KIF4A GOLM1 SLC15A2 ZNF438 CCN1 POC1B PRR5L STARD6 MPZL3 DR1 HSPA12A RDX FUT8 CNIH4 ODF1 GSDMD BRIP1 GUSB CYP39A1 SPRED2 GMPR PHLDB2 DEPP1 CCL4L1 PLGRKT DEPDC1 LRBA SLAMF8 CPPED1 ADGRG1 SLC38A3 RAD50 FAM9B PCTP SMAD1 BLVRA CD6 INAVA CD96 SLCO1B3 NEIL3 PTPN22 MZB1 MED12L FAM167A USP12 PPM1M PSMD14 MRPL19 PIEZO2 NHS HHEX CD34 PKM REXO5 PPIP5K2 SLC13A4 ABLIM2 TPM3 ANTXRL SPTY2D1 LAMA2 TMEM192 CBLB DMBT1 CXCR3 LONRF2 ADGRG2 CCL4L2 POFUT3 TBC1D7 BMAL1 NT5DC1 HLA-DRA VIPR2 SHCBP1 COBL ACVR1B ABHD2 HS6ST2 METAP1D SARDH ACAD11 GDAP1 IRF8 MTAP FRY KAZN DYNC2LI1 SLC1A4 RAPGEF1 CCL18 PFKP COL1A2 HLF CCKAR ZFAT KRTAP5-6 KLF7 USP46 PARVB BIVM SMC6 ITGAX BHLHE22 MEIS1 IL31RA SLC27A2 CTIF SYT17 RHOH IL18RAP EN2 DGUOK ERCC3 PTHLH CLDN34 EED FURIN NDUFAF7 SCCPDH GK SLCO5A1 IRAK3 RCN2 FZD4 TRIM69 ZDHHC21 KLK1 VSTM2B GLUD2 ATXN1 HYLS1 CD58 PRKDC AP1S3 NAAA CD72 DIS3L2 ZDHHC22 TMEM68 G0S2 CCDC14 PTH2R RDM1 TFEB LMO4 ACRV1 CD200R1 CCDC97 PGGHG D2HGDH XCL2 PIK3AP1 FAM3C HDHD2 ZNF32 TSPAN17 OTX2 WDR7 KLF4 PDCD1 IKZF3 FSTL4 ABHD17C STK24 GZMK NDP SETD9 ITPR2 KAT2B EGR1 PRPSAP1 HIBCH GAS1 ETV6 ALK IGSF3 KIF27 AUP1 VANGL1 ADPRH SLC41A2 MICOS10-NBL1 TRERF1 UGDH CAPZA2 GABPB1 COLGALT2 KCNG1 ZDHHC14 VASH2 ZDHHC19 MMUT ELMO1 MBD2 QPCT SS18 CPEB3 LGALS3 NOBOX EPS15 RBPMS TNFRSF4 NEDD9 TMEM178A OR8G5 FYCO1 RAP2B KCNQ3 MKLN1 CEP85 TEX48 PPP4R2 DARS1 AFAP1 CSNK1G3 POLA1 FBXW10B C1QL1 OTUD4 RRM2B DUSP6 TBX20 MTHFD1L TIE1 CFP ACER3 SKIL CHN2 ASAP1 SYNE1 PLA1A TFRC PFKFB3 ETS1 B4GALT6 BMERB1 GALM HTRA3 FNDC9 GALNT10 NBL1 ST18 PM20D2 LMCD1 TFDP1 PICALM HAND2 PREP ATP8B4 CDK6 WNK1 SLF1 SPINK6 CCSER2 SLC9A9 MCIDAS PARL CCDC138 GSC CDK5RAP2 CCNE2 IFNG ILDR1 ZNF704 PIK3R5 MAP3K8 FZD1 FBXW11 ZNF281 SLAMF6 GOLT1B IL17RE NFIB KIF21A SLC9A7 GZMA TRAF5 NEU4 FAM47E-STBD1 JAG1 TBX21 TSHZ2 TMEM131 POU2AF3 DPF3 CHST2 MYO18B MSC PPARG NUP153 CGAS MTCL3 SLIT1 TMEM198 LOC728743 ATE1 CCDC12 OGFRL1 PDZD11 GALNT2 HSD17B11 DSPP PRKAG2 ST3GAL4 XXYLT1 CCL3 RDH10 KIAA0319L EIF2AK3 NUDT6 SMIM20 CHPF AGAP4 RNASEH1 PTGS1 ZNF441 ABHD18 ESR2 DUSP5 CENPF SYNGR3 ADGRG5 ZFP64 TNFSF4 HIPK3 GYG1 TP53INP2 RYR1 IL17C NDUFA12 UBE2R2 IQGAP2 ELP3 RPS15A MRPS6 RAB27B TBC1D20 IL37 CNDP2 STEAP1B RAP1GDS1 MYO1E FUT7 OPA1 ENO4 KLRB1 DDX24 GNA12 SAXO1 PCCA RGS8 P2RY13 WSB2 LRP12 ENTPD7 MAP4K3 LXN LHFPL6 DIAPH2 CTSB RTF2 ASB1 RPAP2 SDAD1 ARHGAP21 CLIC5 IL13 TOX TRAPPC11 CRTAM XRCC4 KCNG2 KCNK5 FEM1C DTL HMGB2 PARP4 NTM PRKRIP1 ELMOD1 BMP6 ARHGEF4 CAB39 TRPA1 DDAH1 COTL1 HMHB1 XDH CLC MAP3K20 SYTL3 ALDH1B1 CLEC2D ITK PTGER4 CCNO ITPRID2 IRF5 PTPN1 PPAN-P2RY11 FANCL ATG5 STAMBP GRAMD1C RBMS1 FNDC3B PLIN2 CCDC80 EVA1C KLHL42 MBOAT2 ITGAD PTPN13 SLC25A48 TENM3 KDSR PARD3 HSPA2 ST3GAL1 TMEM178B GRAMD4 OXNAD1 CIMAP1B KIAA1671 EVC STBD1 GFM1 CYP27C1 CNR1 MTHFD2 HLA-DPB1 LYZL6 KCNK15 ABLIM1 KRT81 SDCBP2 JAKMIP2 ECSCR IGFL3 XKR5 TBK1 SH3PXD2A SYTL2 SEC24A MACIR MXD1 SFTPD REG4 LRRFIP2 ZSCAN9 SPPL2A SERPINB8 EEIG2 RORB TASL GDPD4 KATNAL1 RET DYNLT1 IL21R BAG3 EIF3H BMP7 NUAK1 MYOF PLEKHG3 KIAA1217 DPPA5 ESM1 HSPB1 ATP8A1 PDE4B CD2BP2 MED17 NINJ2 BRD1 TNFSF9 SUSD6 RFFL PTMS STK3 BBS12 SMC2 ARHGEF28 CCNG2 CBR4 GALNT1 KRTAP21-3 RNLS SPON2 NCAPG2 WBP1 HLA-DQA2 JAK2 BATF MYO6 GLI3 TIMD4 CYP27A1 APOBEC3G IPPK MATN2 PGGT1B PANK1 FAM53B HOXD1 GPATCH8 ZPBP2 SBSPON CHD9 DUSP4 RAMP1 DRP2 AMFR HKDC1 TARP PLEKHO2 GPR87 GAL3ST2 PRRG4 MSN SSPN OGT THBS1 ARID5B GZMB SOX5 STARD3NL CRISPLD2 PHLDA3 SLC25A46 FHOD3 JAKMIP1 CGGBP1 HLA-DPA1 PGK1 UMAD1 TNC ARHGEF5 SOCS5 RASSF4 ST8SIA4 CSNK1D HELLS NYX RRM2 YWHAQ KRT86 TSG101 NIBAN1 TMEM214 RORC LRCH3 SFXN2 BLOC1S1 SLC35F2 TSPAN13 TIAM2 CERS6 DNAJB14 INPP5F TIAM1 SMC4 CEP55 DCAF16 ZFR CDC7 ATP9A TNIP3 MSRA HTRA1 ASPRV1 NCAPH ADO PAM CCN4 REEP2 DNAJB6 TGFBI MTFP1 EGR2 TCERG1L SIGLEC8 NDUFB5 DENND3 NECTIN3 RAX ARMC12 MESP1 CEBPZ MARCKS PIERCE2 SMAD3 DELE1 CCDC117 C5orf52 INVS ZNF653 SRSF12 TP63 PROC ZFAND5 PDE6D INTS6L ATP2A2 ZFP36 HTR4 FBXO32 FAR2 ITGA7 BARD1 TEX30 DISC1 DAPK2 UTP25 SLC24A1 SLC24A4 SH3KBP1 ITGA1 TBX19 HJURP PGBD5 PDE4A S100A4 TNIP2 PPP3CA P2RY14 ORC3 SLC1A2 ZNF827 ALOX15B FKBP5 HINT3 TGIF1 COG6 BCL2L11 INSL6 PREX1 SFI1 SLC10A6 ZNF695 TNFRSF25 TBC1D31 SLFN12L ZCCHC24 CYBA RAB27A NPC1 VEGFA KIFBP MYO7A YAE1 RIF1 NCBP3 COL10A1 DUSP19 NUGGC CAPSL PTPRE IFITM5 PDE4D ETV7 ARPP19 SFT2D2 TXNDC5 C8orf89 TG TLN1 STON1 ADAMTS8 KIF26B MREG QRFPR MED27 GTF2A1L MRC2 RDH11 HCAR1 MBP REPS1 NLK SHROOM2 PLAT TMEM273 GPD2 TXN C6orf58 ARHGEF12 EPYC DLGAP1 SIM1 FAM163B SIPA1L2 ASXL2 CCL23 EPSTI1 STAT5B RUNX2 CNIH3 POFUT1 CRADD RASGEF1A MSI2 PROB1 PLXND1 RAD54B PPAN BANK1 TTC38 BIN1 TFG PEX5L GPC4 LCLAT1 AMIGO2 STYXL1 MERTK CCT6A COPS8 AKIRIN2 OTOG FLVCR1 LCP2 NUP155 APOBEC3B TFDP2 GNA15 PKDREJ CEMIP2 CD274 CHN1 ZNF768 PROM2 PRKCQ CT55 CREBL2 DAPP1 WDR25 CHST11 SMCO2 THUMPD2 GPX1 RBM20 TIPARP RWDD4 MAP3K14 GLB1L CTSC KLK15 LYRM1 GADD45G FGF2 ARAP2 HEATR5A FYN SRGN PITPNB FAXC PLAAT3 NCOA7 ZNF22 ANGPT2 CIBAR2 TSPAN8 DIPK1C CCL15 VANGL2 TM4SF20 NOX3 ROR2 LDHAL6B ICOS STC1 NR5A2 PLEKHA7 SEMA7A TBR1 SMAD5 F2R TFB1M TADA3 PDE10A AGFG2 CEP135 SH2D1A FGFR1 ST3GAL5 GPRIN3 NIPAL4 B4GALT5 MBOAT1 ADTRP RYBP GHRL ENTPD1 SQLE LTF PRKCH PEDS1-UBE2V1 HSD17B3 GLRX5 ASB2 ANKRD55 ZNF292 GRHL2 GDE1 MKNK1 FGGY ZNF622 PPP1R16B RPSA VCF2 USP35 CYTH3 SLN SLC38A9 P2RY1 FAM133A SLC25A27 NCEH1 SRPK1 ERCC4 GPR68 CTDSPL PYGB B3GAT1 FSIP1 GPR27 SPATS2L GPR25 TRPM7 TNFSF11 POLR2J2 GNG2 TMCO2 DECR1 CDC23 KIF25 MIPEP LRRC30 WWTR1 MSANTD4 C17orf58 PTPRA VSIG8 ZNF197 PRKAB2 CRY1 RLBP1 GLT1D1 CCL3L1 SLA THBS4 SREBF2 IRX5 PHTF2 C2CD3 DNM1L IL4R KCTD15 SLC35F3 TOPBP1 IFITM10 HBS1L CCL5 SPRY1 ADCY3 RAB11FIP1 BOD1L2 ANK3 MEX3B NBAS C1orf210 AUH HMSD JARID2 ZBTB7C BCL2L15 CNPY1 CEP83 BORCS5 ID2 GALK2 TGS1 MTX2 S100A11 AOAH MTRR NBPF12 SGPP2 EIF5AL1 CCDC197 BPNT2 TTF2 IL1A C3orf38 GOLIM4 ATP2B4 PLCXD2 FAH PIK3R3 TEX35 PLCG2 CEP295 ACSL3 POGLUT2 NCOA1 NUP133 GCFC2 UTS2B ACOX3 PTPN20 ENKUR NCALD AKAP11 FABP5 CDC37 PRIMA1 CDKAL1 EMC9 WRAP73 AKAP13 PARD6G TMEM165 RIMS2 RNF215 CAMSAP2 RASSF8 DUSP12 AGR2 DTHD1 STARD8 NCK2 IL17RD MRPL47 ACOXL NR3C1 BMF ANXA5 ZNF697 GAN JUN MCOLN3 IRF4 GARIN3 GREB1 ATP10D FIG4 CFAP54 IL9 TMEM200A IL1B HIKESHI SPMIP3 OR10G7 INPP1 ERLEC1 METRNL TMC5 NUDT7 PLIN1 KCTD21 PPM1J SPIDR ZNF513 DCTD MAGEF1 AFF4 CYFIP2 PDE3B MFN1 INO80B PSPH WDR70 SAMSN1 SLC16A14 LIMS1 BARX2 PIKFYVE AMZ2 FLT1 SIAH1 CCR2 VIT GOLPH3 NBN H3-4 SLC66A2 MAF ANXA13 CRACR2A TLN2 SLC35A3 IRAK1BP1 LYPD6B UBASH3B IARS1 VDR MTRES1 TSGA13 IRAG2 EMX2 SRGAP2 BLOC1S2 ITPRIPL1 INTS7 STAU2 LBH PEX2 ZNRF1 AMER3 MRTO4 SLC7A10 BAMBI XCL1 CUBN LRP11 POPDC3 OSBPL6 AQP11 LRRC75B NUMB EDARADD RNASE6 LACC1 ZFHX3 SLC25A12 PDS5B FECH HIP1 ARL3 AFAP1L2 NFKBIA EVI5 ELL2 CTTN OR2AG2 ANKRD44 SEPSECS MAK16 SERPINB10 CAPN2 ADAM19 POLK ERI2 ELOVL3 ITGA2 EIPR1 IRAK2 BCAP29 C1orf141 OR4F6 STMND1 PHKA1 CNKSR3 MLPH REEP3 DUSP10 ARMC2 TGFB1 OGG1 CLNK C1orf21 SIK3 IL7 SETDB2 LRFN2 BFSP1 CD2 KRT85 SLC31A2 ZBED2 DRC10 SETDB2-PHF11 METTL14 ARHGAP15 TM4SF18 FEZ2 COPS7B EHD3 HDC GNRH1 FRMD1 MCPH1 KCTD1 BHLHE40 PLA2G5 NCAPG MDFIC MIS18BP1 DEFB1 GOLGA4 RORA ZBTB17 SGMS2 TMBIM1 BTBD16 MCUR1 RGSL1 EZH2 LDLRAD4 APOBEC3H LMNTD1 ASB3 NHLRC3 CTNNB1 SIAH2 TM2D2 CDV3 OSTN FAM78B ZNF777 FYB1 CALHM6 RRAGA FBXW8 WEE1 OR6M1 PPM1L AGAP5 DCUN1D3 SCRG1 PUS7 STAT4 PTPRM FAT2 CATSPER3 NAP1L4 PLK4 BMPR1A TANC1 CLDN10 ZMIZ1 FAM13A CP NAMPT MINPP1 SEPTIN6 MMP13 HMBS KIF14 MICU1 SLC23A1 CD200 GLRX3 RIPK2 HPS3 NDFIP2 HDAC8 NUTM2B CCPG1 DYNC2I1 MAPKAPK2 MTRF1L TGFBR3 ZBED4 B4GALT1 LGALS8 BCAT1 MAST2 KCNK17 DCLRE1A XAF1 LHFPL5 ZNF365 RTP5 TBC1D7-LOC100130357 TNFRSF8 DOCK2 LAX1 SCML1 PRF1 SLC25A13 ZNF654 ICE2 ARMC1 PCBD2 PDP2 IFI16 APOBEC3A_B EXOC2 FXYD2 DHX32 SATB2 IL17A HIPK2 PPHLN1 IQGAP1 ADAM30 KIF7 GPR75-ASB3 CIMIP2B DCTN5 OCSTAMP RINT1 TSHZ3 SMCO4 LGI2 CLEC19A CRYBB1 ADORA2B IL6ST PANX1 TYMS FRMD4B CEP128 FGD6 CD40LG EIF4E NAB1 CDYL2 CASS4 ALOX5AP SYNM TP73 EPHB3 VASH1 CASR ANTXR2 ECHDC1 FOXN2 ABCD2 CDC123 TUBB6 MLANA DDX46 COA6 HNRNPLL TNFRSF18 ALG6 KIAA0513 CCR3 CCDC6 PPIAL4A VOPP1 SOWAHD MRLN PTPRC SSUH2 MVD ADAMTS14 BUB1B WDR86 PLAGL2 OTUB2 PLAAT4 CRIM1 CD247 NSMAF PAG1 TESC TSEN15 KHDC1 PTPN14 MMP2 IWS1 HAS2 GALNT14 SLC22A4 PNKD CKAP2L CPD TCF4 LIMA1 LHFPL3 BUB1 IKZF4 SLC5A3 P2RY11 SGK1 SMIM3 RNF31 ZNF678 CDCA7 REXO4 SEC11A TNFSF15 E2F7 CLEC4D TBC1D2B TNNI1 CD226 TP53INP1 CAMK1 PLIN3 RIPOR3 MAT1A GPR82 GPR180 ZNF496 MICAL2 TYW5 TRPS1 LRRC8C SEC14L2 TBC1D1 MYH9 HOPX PRRC1 CD109 WAS ELOVL6 CLASP1 HEATR1 MCL1 BASP1 SFXN1 H1-0 SELPLG MAPK1 PKIA AFG2A SMIM43 SETBP1 CCDC50 OSBPL3 XYLT1 RGS6 CCR1 KCNK12 POPDC1 TOX2 CYP7B1 EHHADH GRK7 LASP1 RHOB ARX BLMH HASPIN P4HA2 UBE2F NEIL2 RBM19 LHX4 ETNK1 ZC3HAV1L CTSH ADAM28 RNF19A EFR3A S100P RRP12 PPP6R3 RALBP1 BICDL1 PDE2A XK IL1R1 E2F8 KCNJ13 HMGCS2 SLX4IP SGCD SPG11 C12orf71 SRSF5 CD200R1L GPR171 ATF7IP2 PTPRJ DENND10 TRAF3IP3 GPAA1 SQOR OR6X1 MTX3 TMEM244 AGPAT5 NDUFAF6 BMAL2 HEY1 AMZ1 BCS1L SLC38A11 FILIP1 SPAM1 MTHFD1 SGMS1 MAST4 MBNL1 BLM PAGE2 KDM5B ADRB1 CCDC74B EGLN1 FASLG MAIP1 CCDC83 SPSB1 KIFC3 GBE1 MYEOV STARD4 NTRK1 GCAT UBE2E3 SRARP CRYBB2 ETV1 CPM SH2D1B PLCL2 GRB10 ZNF529 TVP23A SLC1A1 SDC4 RGS13 NHLRC2 IL23R PRDM1 FCRL6 GK5 AWAT1 MYB CD7 CMPK1 NSUN7 BTG3 CD80 IL18R1 NSMCE1 ARFIP1 GAS7 PDSS1 THADA ITGAE RBM46 NCAPD3 CHSY1 CTLA4 WDR1 SIRPG FBXO10 CD300LF DQX1 GPR137B STARD13 CTHRC1 FZD3 HLTF NEMP2 GNAO1 ME3 FAM174B FAS NSMCE4A THNSL1 GRINA CENPU PSMA1 KHDC1L ADAM17 ITGA4 LCT BST1 LRP6 ERI1 BHMT CIAO2A GFPT2 KRT83 SMS RIN3 SH3PXD2B SH2D4A NUSAP1 ITGB8 CCR9 DNAI3 FZD6 SLC4A7 SHROOM3 PRSS23 SLC15A4 SRGAP2C TOMM20 GLB1L2 TERB2 MS4A6A DNAJA2 NEK10 KLRD1 CXCL13 ASAP2 C4orf36 WDR27 CMIP HSPE1-MOB4 SNAP47 AKAP5 PPP1R21 SUCLG2 SCAMP3 CRACDL ARHGAP26 CLEC2A TATDN2 IMPA1 TICAM2 ARHGAP18 C10orf90 DYM NFATC2 RAB3GAP1 DNAL1 KCTD17 FASTKD3 LDHD PLEKHG7 LRRC8D NCR3LG1 MBNL2 HERPUD2 STK16 ACTBL2 TEDDM1 N4BP1 MRAS CD101 IGF2BP2 PRPS1 STRIP2 CST7 RUNX1 FST MFHAS1 GAS2L1 EID1 FOXM1 THEMIS PLA2R1 NEURL1B STON1-GTF2A1L DEPDC1B MEF2A CIITA ARHGEF6 ENOSF1 S100A10 ATF3 FBXL13 DOCK8 TNFSF8 COL4A1 TIMP4 PIK3IP1 KCNH4 KATNBL1 EVC2 BAG2 PRLR CASK IL12RB2 NOP14 ELAVL3 TNPO1 SLC28A3 TRIM59 CRMP1 NFIA PROK2 DZIP1L IER3IP1 JMY MOXD1 MSANTD2 NEBL PROSER1 SRPK2 SERPINB13 GGT1 ACSL1 CELF2 SALL4 ELK3 GZMH PARP9 CTXN3 ZNF286A DMRTB1 ZSWIM4 SLC2A8 KCTD19 SLC30A8 FGR SERP2 SHC4 GPR52 ZFP69B JAML ADAMTS17 NAT1 RGS2 NMUR1 GPX4 IL19 ATP1B3 ITGB6 NHLRC1 UBE2V1 EFHD2 PECR CD38 NAE1 ARSG RBPJ APBB1IP UBD LRRC8B TMEM9B GAB3 STX11 AGFG1 CPVL POU3F1 TNS3 SOCS6 ASL CD244
Column: 41467_2026_76101_MOESM6_ESM.xlsx-Tconv_CXCL13-name

Genes (2088): CTXN3 RPS10-NUDT3 MMP20 CTIF ZBTB8B THY1 GNG2 STK3 EPHB3 HARS1 GNA12 ART3 CPLX4 COL6A3 BHLHE40 FGFR3 SLCO2A1 MAPK1 SLC6A12 RGS13 JPH1 BEND3 PREP CPPED1 NCALD SULT1C4 SIX3 MMP17 SHANK1 IL7 GRAMD1B STYXL1 GRAMD1A LGALSL EPHX3 PAQR4 KCNE3 TSGA13 GPR25 FYN PCDHGA6 LACC1 EML1 LCN6 UBE2Z NAV2 STK39 PMP22 TAGLN3 PLA1A CLPSL2 SLC35D3 CNPY1 F2RL2 ST6GALNAC5 ABCC12 FOXM1 SGPP2 CD28 INSM1 ELMOD1 ABHD17C ADCY3 MSI2 GRK3 PDZD11 CLDN34 FBXW10B XKR5 TUBB6 DHX38 COPG2 TMEM200C DPYS EHD3 STC1 POU2AF3 SEC11A MCFD2 MS4A2 TIAM2 GINS1 TRAF2 RIPOR3 SH2D6 PDLIM1 PROM1 PITX1 CSRP3 ISL2 C1orf21 GPR176 BMF ABHD16B IQGAP1 SPR APAF1 OR2F2 DNAJC18 SLAIN2 RYBP SIX2 LHFPL6 LATS2 MCHR1 CFAP300 SPTAN1 SLC1A3 ANO4 POFUT1 CXCL13 FAM161B MRPS31 SALL4 SLC36A4 RALBP1 MMP13 ST6GALNAC3 CLINT1 LOXL2 CREB3L2 REEP3 TMEM244 SNAP47 PLIN2 MAST2 HMOX1 DUSP29 UBA5 CDCA7 ALPK2 VTN TRH LRRN3 SCN11A SOX9 CGNL1 KCTD21 DEPP1 IL6ST RAMP1 XKR6 SLC39A11 LGMN CORO2B GPLD1 TMEM245 DENND1A DMGDH KCNIP1 CCN4 LRRC1 CLASP1 MSH6 PUS7 SLX4IP PLAT SLC9A9 ZNF282 MAK RHOV MAPK10 ITPR1 NR2F1 FOXN2 CD226 NCOA7 ST8SIA1 ARHGEF12 FAM193A INAVA NBPF12 OR2T10 UST ARC HEYL ZNF768 DOK5 ZDBF2 SF3A1 CERKL PAH CD58 MBD2 IFIT1B RAET1L TAB3 NKX3-2 PHACTR2 KLHL42 SPRY1 PIKFYVE DGCR8 LAIR2 PTGR3 NEURL3 PARD3 SLC46A3 GAP43 QTMAN ACSL4 STON1 ULBP1 COBL ARK2C MANEAL PCDHGA8 IRAG2 ITPRIPL2 TNIK EVA1C PFKP SNX9 HAVCR1 PLPP1 PLA2G2C PHLPP1 ATL1 CSNK1G3 CRACD HACD2 TULP4 DEUP1 ZG16 NMU IHO1 KCNK5 PHKA1 ZNF697 FERMT1 PON2 HECTD2 RAP1GAP FASTKD3 LDLRAD4 ZNF607 ANK1 TSHZ2 KRT83 POU3F3 SHISA3 ARHGAP18 HMSD MBOAT1 ZNRF1 SMAD1 ABHD12 C4orf51 SLC35F2 ADAM17 CYP27C1 PAPLN ARL1 ZC3H7A ARHGEF3 ASB1 CELF4 STAG1 PPP4R1 PLEKHA6 FKBP5 TET2 GRSF1 ZNF827 NKX2-2 SPARC CDKN2A IL12RB2 AFF2 DRC1 COA1 SYT6 TRAF3IP3 SERP2 GNRH1 SMNDC1 GPR19 DNAJB5 FABP5 LRP11 TNFSF11 PROSER1 CCKAR LRRC61 MED8 KHDC1L ADAMTSL3 DZIP1L PEG3 ATF3 CPA4 ATOH8 HACD1 MFAP5 FAM9B SLC25A40 CTDSPL CPSF4 UNC5A DIAPH3 PTPRM DIAPH2 CBLL2 BCL2A1 DMRTA2 GOLGA4 STX11 TBXAS1 UGGT1 SECTM1 EXOC2 C2CD4C G0S2 HERPUD1 THSD4 FZD1 NRP2 SESN1 AHI1 CST2 GSPT1 TTC27 CEBPA DYNC2LI1 VIT NUAK1 RPRD1A DNER GMPPA ZNF667 NCAM1 CDK14 CARD16 FAM9C IL17F OR2A5 PTPN18 CD2 ASPN KCNS2 GFAP MED23 ADHFE1 CYSLTR1 FAS LGI2 TSHR ITPKA MRC2 NHS MYO10 MAMLD1 SMCO4 XDH CHPF TMEM266 GAB1 ATXN7L1 SMAD4 KNOP1 KCNQ3 PCDHGC4 B3GNT5 TMEM120A MAL ARMCX1 DSCAML1 RYK BTAF1 GCM1 NCOA1 PROM2 GRID1 RAD51B KLK15 STAC TBX4 ARAP2 RASAL1 DENND3 TRIM10 KERA ACP3 BMERB1 TRIM16 MTHFD1L WSB2 KCNH4 OSBPL11 SLC9A7 NEUROD1 LOXL4 RAPGEF4 SAMSN1 RDH10 HSD11B1 MET ZEB1 CHRNA6 ALG6 KHDRBS3 ASH1L CENPP PPP2R2A TYMS RNF207 LTO1 CST1 CELA2B PKP1 TMEM100 KIF13A SCCPDH PABPC4 FLVCR1 RFC5 SRSF12 IQSEC3 HDC GNAZ FAIM2 KLHDC8A DHCR24 ATP6V1C2 PGGT1B SNX29 PLA2G12B ZNF600 FAM227B ABCC1 RPAP2 SLC10A7 YWHAQ INTS7 CSPG4 CORO1C AKR1C2 KCNC1 PAX6 PMCH GRHL2 TLR5 FOXC1 GALNT16 LONRF2 ZBTB7C SEPTIN8 SNX4 RAB3GAP2 SCFD2 SETD9 GTF3C1 NOD2 FAM174B CLDN10 ZNF777 DLGAP1 NUDT11 DYNC1I1 SMYD3 ZNF878 ITGB8 MESP2 CHGB MAFB BIN1 UBE2E3 SMURF2 DPY19L4 TEX48 SPMIP7 ASCL5 SLC25A35 SLC35D2 MITF NEDD9 WFDC9 TNFSF4 TMEM64 BLK MAP3K20 GTSF1L NTSR2 HIBCH TBC1D3 KITLG PDE7B DUSP4 PIGC ROCK2 HECTD4 DLX6 FRRS1L MTX2 PTPN1 GAS2L1 MTNR1B PLGRKT OR2AP1 ELAPOR2 TP73 RBM19 NSMCE2 ALDH1A2 ALK C2orf92 GSDME SLC24A4 KLF4 RASD2 POTEI NPAS3 CIITA NEO1 MLPH MTRR MYH6 PCDHGC5 JAG1 C2CD3 SPAG1 POLE2 STAT3 MOXD1 EIPR1 PICALM CFAP100 CD82 MTRF1L CRYGS HROB VSTM2B ITGA2 LDHAL6B RSPH4A RNF215 GPR34 NYX FBXO32 ANAPC1 SCRN1 GPR82 RBPJL EIF2D WWC1 CCR8 LSG1 TCP11 ERCC4 MAGEA12 PRDM6 DDX10 HSDL2 RGS3 EXOSC4 NTRK3 DDR2 SFRP1 LHFPL2 KCNB1 BTG3 SANBR SOX4 EMC3 SLC41A2 STAM GPR107 GNLY TRERF1 SALL3 HNRNPA1L2 DNM1L ZNF441 TRAF3 TMEM68 ALDH1B1 HDAC8 TNS3 HLF RHOJ ADGRG1 FAM124A LIF LMCD1 SGMS1 CREBL2 KIAA1614 NT5C1A OSTM1 ZFAND5 SP8 IRF5 RD3 ADAMTS2 IL10RB MYO18B CTHRC1 CCR9 ADORA2B GAS2L3 DUSP19 MCUR1 PTPN2 CDK5RAP2 TTC7A PTPN20 RNF182 OR6K3 STX6 TUBGCP3 TRMT44 VWA3B ANXA13 GRM2 SLA PCDHGB4 KIF4B IKZF4 CLU LRRC24 VWCE CH25H MAIP1 SGSM1 CYBRD1 TNPO1 SREBF2 ARHGAP26 BHLHE41 CPEB3 SIAH2 GJB2 GABRP GAB2 EXO5 TOX MYH14 DUSP5 CACNG3 ACTBL2 MAP1LC3B2 R3HCC1L CXCL14 NPDC1 INPP5F NUMB MAP3K14 TIE1 TBL1XR1 ITGA4 UMAD1 MAP10 PPIC AKR1C1 MRPL3 LZIC ZBTB8A KBTBD12 GGT6 OR5B12 CRMP1 VDR USP35 GLB1 CAMTA1 PSD SPMIP3 PARP9 SESTD1 AKAP11 TNFSF8 ZMIZ1 HIVEP1 TTLL5 SCAF8 ATP13A4 LHX1 RDH11 KRT80 BMAL2 LCN10 SERPINE2 SDK1 MERTK LARP6 BAALC MYO6 ELOVL3 POU2AF1 TMEM254 DHTKD1 CACNA1S KRTAP5-11 RORA ERP44 HSPA4L RGS1 SLC5A3 WDR25 DDX46 NAMPT TEX13C MYH7 CHST2 F7 PIAS2 PLEKHG1 PHLDA3 TMOD1 KANK2 CCDC50 ZNF292 KCNF1 HYOU1 MATN2 IKBKE PLIN1 ARL3 ATP2B4 MEMO1 ADAMDEC1 CCDC6 RMI2 RAB7B KIF6 MYEOV PRR9 IRX3 GADD45G GLI3 TUBA3D CLRN1 HHLA2 CNIH3 VAV3 PPIF POU5F1 KCNK18 CPZ MYB LY75-CD302 MECOM NOL10 POLR2J2 ITPR2 DCK PCDHGA11 FSTL4 ENO4 NAA30 ARL14EPL TGS1 MAS1 PHEX SMAD9 TSPAN5 TFAP2C ASAP2 PDCD1 APBB2 RILPL2 PTGER4 RHCG UPK1A PLPP5 RRN3 BARX1 PYGB POGLUT2 PTHLH FILIP1L NEUROG2 PTH2R ZNF433 BTG4 OTUD7B KCNC3 OTX2 PBRM1 RAB11FIP1 DGKG DEFA5 FIG4 GALNT1 SUSD4 CLEC2L GSTO1 CHSY3 SOX21 GMPR BARX2 PRKCB ARX ENPP3 SHISA9 KIF4A GNG4 B3GALNT1 FURIN TIMP4 PTGR2 TAF1B FAM171B ESX1 PAK2 CPM GK FLT1 NEU4 HELLS ZNF280D ZEB2 SLC9A2 SORBS1 SPRED2 TNPO3 AIP UNC13B JAZF1 IRF8 NKAIN3 ARHGAP19 IGF2BP3 ELAPOR1 COMMD2 TSPAN17 SS18 SGMS2 RIMBP2 DAB2IP MRTO4 RHOBTB1 ELOVL7 STX7 CAV2 RFFL DEFB134 CCNB2 TEAD4 DAPP1 GOLGA8S TCERG1L AHR PRDM2 CD200R1 HDAC9 ADARB2 CMTR2 PCDHGB7 FAM216B INSM2 EIF4G3 CDV3 SSUH2 MSH2 OPA1 IL1B BACH1 LYRM1 MOB4 TMCC1 PAQR9 SLC31A2 LRRC49 FTHL17 IL1R2 KLK1 RUSC2 METTL8 SLC25A46 LRRC8D ADO ZBTB38 PAX5 YBX3 KCNA6 CCDC148 PTCHD1 GALNT2 HHAT SEPTIN6 NEK6 CLIP1 COL27A1 CLEC7A CD80 AKT3 ANKS1B ARHGEF33 P4HA2 MAB21L2 TNFAIP6 OR6B1 NPSR1 FRYL SLC29A3 KATNIP FILIP1 CA8 PTPRJ CAMK1G C3orf80 SHLD1 DHRS4L2 METTL2B SPATS2L COLEC11 TMTC2 HCN4 VPS13B DUOX1 C2orf76 PAX2 ADGRV1 DNAH8 ZC3H12C EN2 DRP2 NSG1 ZDHHC21 KIAA0513 TIFA ZNF496 MOSMO GUCA1B MAGEF1 RSRC1 PCDHGA3 SPOCK1 IL1A PKM GEM CAMSAP2 DHX15 ETV5 LRP8 RASSF8 SNX33 NETO2 ODF1 MCF2L2 CX3CL1 HTR7 PFDN4 RAX KIF5C PRDM14 SAYSD1 DTNB CYP1B1 CFAP91 SCNN1B SLC25A14 EFNB2 SYCP2L TRIM9 HORMAD2 ERICH5 MINPP1 PYDC2 EPB41L4B FUT4 IL21 RAPH1 TSPAN13 AKR1E2 C12orf42 C11orf96 STAG2 CTTN HMGA2 TNFRSF8 TGFBI ACKR2 UCP1 BCL2L14 BCL11A CDKL1 TJP2 ANKRD55 SMARCA2 BTBD16 TNIP1 SLC30A6 AFAP1L2 ARHGAP10 POU3F1 PAWR PTPN3 RYR1 FAM124B MTHFD1 BTNL8 BRIP1 PCDHGA7 HBS1L SRFBP1 KLHL38 FZD4 TUNAR SH3PXD2A TRIO LARP1B COL4A1 PCDHGB3 NUFIP1 FAM43A MYOF FSCN1 LAMB1 POLI DISC1 CYP26C1 PROC OXTR PCNX2 ENOX2 SLC1A4 PHLDA1 ICA1L PLCL2 STUM MOB1B MAS1L SLC35G2 CCDC63 LRRC32 IGSF3 PHF21B RPL7 TAS2R46 BCAS3 COCH PLA2G2D CCDC122 SPTSSA ETV7 GOLPH3 KCNT1 SLC28A3 FGFR1 SMS JADE2 ZDHHC22 PRSS23 AKAP9 ACER3 YIPF6 SPIN1 TMEM236 MED12L ZDHHC19 PTPN14 DDX4 BFSP2 PLD1 PDE4C CCN1 CHST1 TPPP3 SLC10A4 RIF1 DUSP6 C1orf105 PPA2 TFDP2 IL1R1 DCUN1D3 PSEN1 NFIL3 HYI PDHX MYEF2 AGR2 TTC22 POLA1 BPNT2 KRTAP21-3 EFNA5 NHLRC3 ASB4 TIPE3 KIAA1217 PYGO1 TFAP2B ZNF703 BHLHE22 FOXD3 SSPN KCNQ5 MYO1E JAK2 CHN1 SDCCAG8 WARS1 BCAS1 EMX1 NIPAL1 SPMAP2 LCT SIRPG CEP135 FOXF1 CYP39A1 CADM1 OR6X1 SEMA6A ZNF410 SLC9A4 IL17RE HTRA3 SCARB1 ADAMTS15 PEX5L EVC2 ALDH8A1 CLVS1 E2F8 S100A10 ITGB1BP2 RBPJ RCN1 DARS1 HEY1 CPA2 ATP8A1 NDUFAF6 STARD13 FOXI3 TERB2 RTP1 MYO1B SERPINB10 SIGLEC8 CCDC197 ATE1 SFTPA2 ASCL2 HTRA1 OPHN1 ZFAND3 DEFB131A CD38 CTNNB1 LPGAT1 TP53INP1 SGCD PPP1R3G ABCC6 BMAL1 OTOG OMD GPHN SMAD3 MAP3K8 ASB13 SDC1 CIDEA MTUS1 HMCN2 PPM1H PCDHGA10 PRICKLE1 ITGAM SGCG HOXD3 SIRPA PSMB5 SYT17 POMGNT1 ZBTB20 C17orf58 JADE3 LYN DLG5 XXYLT1 SHROOM2 SCTR TMC1 NFIB FOXA1 HIVEP3 ZNF286A ZNF831 PRSS56 RAPGEF2 TNFRSF18 THADA CTBS IFNAR2 PLAAT2 ADGRG2 GPD2 KIF14 SASH1 IWS1 CDCA7L DNM3 XKRX ASCL1 KLRG2 ANKRD34B NPB COL4A4 SLFN13 CLNK FRS2 CDO1 MTA3 PDX1 NTRK2 CD200 CASK CFAP276 SLC6A6 DHX32 E2F7 HAO2 MC5R SIPA1L1 TULP1 THBS4 RASGRP4 ARHGAP22 EVC DUSP12 GRAMD2B MICAL2 ST7 PPEF1 SMIM10L2A TNS1 CLEC16A CASS4 GLDC HLCS B3GNT2 SLCO5A1 PLA2G5 NUP133 PLEKHA7 NEURL1 HMHB1 GRB2 TMED3 FN1 IGFBP5 RLBP1 IRF4 OSR2 SLC35D4 PCCA PM20D2 TICAM2 CUL2 NOX3 SCML1 ATP2C1 OPCML KLHL28 NEBL EMP2 ZDHHC24 CYFIP1 BLVRA ABCC8 GPATCH2 TBC1D4 ABTB3 SFT2D1 FAM167A SWAP70 EGR2 ANKRD36C UCK2 CEP128 TEAD1 ZNF440 NWD2 RHEX SRGAP3 TMT1B CDYL2 SCUBE3 ATXN1 FUT8 MNDA GPR55 ARGLU1 STX18 WWTR1 MORN4 DISP1 IGFBP4 SEC14L2 RASSF5 GPAA1 SOCS6 VOPP1 ZNF430 MAP3K21 ZNF365 STIMATE NKX2-6 PDE4D MAF EGFR LHX5 SYT11 RIN1 SH3RF2 GALNT5 NIPAL4 CPA5 PRSS50 ZSCAN22 TRIM15 GOLM1 ILDR1 SLC35F3 IL13RA1 AUH PPP1R7 SLC25A13 TIAM1 CNKSR3 GCNT2 NCOA2 GSC AAK1 GPATCH8 DGKH ZBTB17 NUTM2B CTBP2 PCDHGC3 CDC42BPA CTSV NLRP3 TEKT3 LAMB3 ACTA1 VIPR2 KCTD19 EPOP CTNNAL1 JAM2 MRPL14 GMDS FAM78B NR5A2 PEX13 TAS2R43 TLK1 PDE8B THNSL2 IGFL2 LMNTD1 TRIM71 IQGAP2 TVP23A SYK SRGN KCNK9 SSR1 ABL2 PTGS1 FUT7 SCARA5 ABHD12B NHEJ1 CEP290 CLDN23 SOX30 TMEFF2 CPN2 KIF3B OR2T11 MCF2 HLX RUNDC3A MPG AFAP1 NEUROG1 AGK ANKRD46 KCNK12 JARID2 SYN2 ARNT2 VAT1L GRIK4 PCDHGB6 CDK6 DUSP10 ADAMTS3 BTNL3 LMO1 TEX12 FSIP1 PKP4 EML2 SLC16A14 AFF3 MARK1 ESYT3 ARHGEF4 FABP4 PLEKHH1 TBC1D1 BLOC1S5 LPL CBLB AKR1B1 TBC1D9 GUCY1B1 CKAP5 FOXE3 FMNL2 CFAP73 HIP1 CEP83 PNMA2 ADGRB1 ZNF704 TANK CCNO NFATC1 EMID1 PI4K2A TMED7-TICAM2 REM1 KMT5A RNF152 C12orf71 ABCC4 GALK2 H3-5 UTP11 KSR2 FLNB CT55 NIBAN1 IL6R CNIH1 NUP35 VASH1 ZNF407 BIVM SLC25A1 SLC30A10 RNGTT ATP1B3 ABCB10 KCNA5 MORN2 ITPKB PUS10 PLA2R1 INPP4B EBF2 CD24 PELI1 VEGFD KAT6B FGF2 PTPN11 CMSS1 IL9 UTS2B SND1 MAP4K3 TTC23L IGSF5 RABGAP1L CEP70 BTLA NCAPH ACOXL FRMD6 HSD17B2 SDC4 ANO6 EXOC6 LYST LRRC8B TMEM14B CNRIP1 SLN SRCIN1 GLP1R KIF13B WWOX PPP1R14C ZDHHC13 BMP4 TRPS1 ADAM28 KDM5A CHRNB3 ELMO1 FNDC9 TMEM108 SHROOM3 ZNF442 DIRAS2 TEC ALKBH3 RAET1G SHOC1 SPSB1 TXNL4B ACAP2 AMZ1 OR5B3 KIAA0319L CBY2 GREB1 RIGI FANCL C1orf198 RALGAPA2 TFAP2A TNIP2 ALOX5AP SPATA19 PROK2 ARL5A RMDN2 IQCK TBR1 GARIN3 CD247 PHLDA2 ISM2 TRPV3 SLC6A5 IL17A LAYN EID3 USP12 CLEC6A ANKRD33B GPM6B LPP HIPK2 FAM13A SESN3 LBH FABP9 GPHB5 RUNX2 POU3F2 EDN1 HOMER1 PRKCE PDK4 CYP26B1 CAVIN3 CDKAL1 FOXL2NB TXNDC5 CAV1 STIMATE-MUSTN1 RASSF4 COLEC12 FGF18 BCAT1 KIF26B KLF15 ZNF782 CUL3 PLA2G4F SATB2 SRXN1 ATP8B4 OR5B17 SIM2 PSAPL1 HSPA12A FOXL2 FBLN7 GNG12 ASNS PEX2 SHF MCTP1 GPT2 NIPAL2 LOC728743 MAEL AEBP2 NDRG4 PSTPIP1 MSX2 LTBP1 LRRC10B SAXO2 SDCBP2 BATF GLCCI1 SERPINF2 TRIM35 GDF7 PITX2 SIPA1L2 USP45 PGPEP1L CALHM1 ARHGEF28 BOD1L1 MGST2 TAS2R30 FCRL3 OR5B21 GPALPP1 FZD8 ACTN3 SLC2A12 SAMD4A MDFIC ACOX2 TNNI1 FSD1L FOXP2 CBX8 IMPA1 CXXC5 NFIA DCSTAMP GDF10 FHL3 PTPRG CITED1 NCAPG2 MEX3B DPF1 FAM111B RRM2B CSF2RB WDR70 PCDHGB5 LRCH1 ADTRP TOGARAM1 IL18RAP FRMD4B LIMA1 ZFHX3 FOXP4 NGB BLTP3B POR OR10P1 SLC22A4 RERGL TTC19 STRN3 KCTD17 IYD PLAGL2 KRT7 RBM20 FAM107B EVI5 RPA3 NCOR2 GPR137B ZNF595 CLEC19A ETV6 POU4F2 MRPS6 FOXQ1 SEMA7A PKD2 CAV3 ANXA5 ZNF221 TWIST1 NR3C1 APP UCHL1 FST ZNF608 UTP4 SUFU ZFX CPNE4 HOATZ C2CD2 COL9A1 KCNK17 GPRIN3 CHRNA1 DACT2 DMRTB1 FCHO2 MAP4K5 SERPINB9 HADHA ZNF775 GPR101 ZNF488 NIM1K SLC22A9 BICDL1 ANKRD10 ZNF503 KSR1 AKAP13 ATP9A PMAIP1 CEMIP ZC3H8 HIKESHI GFOD1 CTLA4 EPYC EMC1 SPAG6 RBMS3 ZNF396 MNX1 MCCC2 AK9 CLIC5 RBP1 PAX3 KCNG1 STAMBPL1 TRIM32 FRMD1 LHFPL5 FAXC PEBP4 ITGB6 EPAS1 SLC39A12 GPR174 MS4A4A RAB42 CCDC91 ATP8B1 RNF19A PALLD HHEX ADAM7 ESR2 NRIP1 ADCY5 NEDD4L PRKAB2 SLC10A2 GTF3C6 QRFPR RABL2A AKAP6 SMCO2 CCDC24 TTF2 MKX MBD3L5 STAT4 SLC6A11 KCNK1 ONECUT2 UBN2 LRRC20 OTP PDLIM4 KCNJ16 PIWIL4 HMGB3 PARD6G TMEM119 KRTAP20-3 ARHGAP23 EDARADD PNOC DDC DST MED13 IRAK3 RAD50 PAM AMER3 RHBDD1 RASGRF1 ASAP1 FCRL2 MS4A6A THAP10 SERPINE3 PLSCR1 ACTL10 NKX3-1 THBS1 DPY19L3 STXBP4 ARTN TMEM212 CAMK2N1 ALDH9A1 SRRM4 PCDHGA9 CD109 ALPK1 FBP2 ZNF438 OR52K1 ID2 TNFSF15 CDH17 DYSF TCF12 JMY BLACAT1 ZBED8 ZP2 ACAD11 SLIT1 ZNF730 SH2D1A C1QL1 MYO7A ECSCR ELOVL2 SHH SFXN1 NFATC2 GPR161 BRD4 KCTD15 SMPDL3A MARCKS TM4SF20 PIP4P2 CLEC11A ARHGAP24 PRRG4 SBK3 KCNJ2 AGFG1 TMEM37 HIGD1A ZFAT SUSD6 NOS1AP PRIMA1 REL CHD1L AK2 BMPR1A ABCG8 TMT1A L3MBTL4 SFT2D2 HOXA6 ANXA3 ZNF281 FARP1 THG1L CEACAM19 ITGA9 TFCP2L1 TINCR C7orf33 WNT8A ANKMY2 RBMXL2 MPV17L NFAT5 TRIM59 OTX1 ABHD2 ITGAV WBP2NL ERVFRD-1 CFLAR NAB1 OGG1 IL21R PGBD5 CNR1 CKMT2 MCIDAS ERCC3 STAMBP IGF2BP2 ICA1 SNX24 SLC15A4 ATG9A TOP1MT MRC1 SERPINB2 TG POU1F1 DTHD1 CYP7B1 IL33R BHMT KCNK16 SMAP2 RSPH14 MSX1 INA SIK3 CAMK1 DUSP2 ZBTB10 LONRF1 ICOS CD276 KRT86 BASP1 SLC16A9 EPHA10 TBX2 NPC1 CPNE6 BEND4 DGKI MRTFB ME3 POLK ELL2 TASL ARMC10 STARD8 MAP7 STAU2 TFAP2E PLEK LY75 PLA2G4D VMP1 IRX5 HESX1 PTPN13 LIMS1 SPATA31F1 GPR27 FAAH2 NR2F2 STMND1 TUB MAML2 PVALB LDLRAD3 DOCK5 NANP LHX2 EBI3 CDH1 ATP2A2 ARMCX4 CLEC17A LIPC DBI IGFL3 CCBE1 CXCL10 FARS2 ZNF22 PRLH TOX2 EPHX2 SETBP1 EGFL6 GRP TSPAN1 CATSPER3 FGD4 BMP6 CCDC190 FAM91A1 TRPA1 ADPRH ELF2 SH3TC1 NDFIP2 SULT1C2 HOPX DAPK1 NEK10 MT1HL1 PCBD2 ADAM19 RGS20 FAR2 ZNF212 ZDHHC15 LOX CIT TMPO DBF4 LY96 TNC RAP1GDS1 SLC11A2 ACOX3 ANXA6 LDAH EPHB2 CPNE8 PHGDH FMNL1 CELSR3 FGFR2 HILPDA UBD DDAH1 CYP3A5 TIGIT RPH3A LRRC71 ADGRD1 COL3A1 S1PR3 MEF2C PTP4A2 HS6ST1 FEV LMNA ETS2 NECAB3 PRTG SEC23A CCR4 PSMA6 TFB1M SH2B2 ZNF747 KIF7 ZIM2 PRSS55 STAM2 KCTD1 TGIF1 NPFFR1 VASH2 ANKRD53 MATN4 GRAMD4 SLC25A27 FANK1 TRAF5 ENTPD1 EHMT1 CCND1 EDN2 LRRC4B PPARG AVPR1B NRSN1 IKZF2 TBX3 SERTAD4 FGD6 ZC3H12D RAMP3 SLC35B3 IGFL4 SCD MREG SFI1 IRAK2 RRAS2 GLI2 TTC39A CPOX MFAP3L HES1 GPX3 GFPT2 ECEL1 ENOX1 ZNF670 SLC7A10 FRMD3 FOXN4 NACA2 NAP1L4 EMX2 ARHGAP36 HDHD2
Column: 41467_2026_76101_MOESM6_ESM.xlsx-Treg_Tfr-name

Genes (343): TJP2 QTRT1 CIMIP1 FRMD4A PSG7 LTBP1 FOXP1 TNFRSF13B PHTF2 CCR4 B4GALT5 SGIP1 LRP12 MGAT5 ARHGAP10 CYTH2 ZC3H12D AIM2 SAMD12 CD6 RACGAP1 DLGAP2 ELK3 NUPR1 NLRX1 TRRAP TAS1R2 MBD3L1 RASGRP4 CD70 DAW1 PLD1 GLB1 WDFY2 NBEAL1 GSG1L RDX GRAP2 SLC12A7 RCOR1 FAM241A SPATA13 CDK11A SULF2 CTIF ATXN7L1 CCDC70 LAG3 ICAM2 IRF4 AFDN ADHFE1 B3GALT2 AUTS2 ACACA EGLN3 ADGRE3 PROK2 HSD3B2 ESRRB DRC11L RXFP2 IL23R ELAVL1 LIMS1 CREG2 BRD9 LRRC55 IL12RB1 NPDC1 CARM1 CYP4A11 GSK3A DNAJB6 USP36 CDH4 IL40 IL1R2 KRTDAP FAM43B EYA2 TAS1R1 PKP4 CCR6 RORC RPTOR INPP1 ERF EFHD2 GRHL1 TF COL5A1 VWDE CTNND2 IL22 SPARC ATP2C1 IMPACT VAC14 CLDND1 FAM174B TCP10L ZC2HC1A PRR29 TAF1B KIF20B SFRP1 CD5 RECQL5 FOXM1 SMARCA4 CDK5RAP1 PLEKHG3 MAEA IKZF3 C2CD4B DNAH17 EMID1 PCP4 LRRC19 IL17A TLE5 FUT7 FERMT2 C2CD4A EFCAB3 CD86 SLC19A3 CORO7-PAM16 ASIC2 CCDC60 SAP30BP OSTF1 LRPPRC C1orf141 NTM IL12A OGDH FHIP2A SMAD3 CCL2 PLXND1 DAB1 MYCBPAP VASN VXN CFAP20DC STK24 BCL3 RTF1 CCDC12 OSBPL1A IL6R CCDC141 NHSL2 FARP1 TMEM163 PTGDS SNX29 KLF2 ANKRD2 HIVEP1 FAM124B CERK MGAT4A MYO5A KSR2 PRNP RDH8 MYO1F CKAP5 CLSTN2 SUMO4 RASGRF1 PITPNB POU2F2 OLFM1 ST6GALNAC1 CAMSAP1 COX7A2L VMP1 TMEM91 CREB3L3 CACNA1D MAP3K4 FIMP1 NEO1 YWHAH PTPN4 CYTH1 CEP72 PTPRM RAPGEF1 CEACAM16 PKIG BRD1 FBLIM1 FXYD1 RBPJ BPIFB1 WWOX SLC7A8 PSG6 IL4I1 RIMS4 FLT3LG DNAI2 PBXIP1 KATNIP KAT2B PRR5 AMPD2 JAKMIP1 APOA5 PTPRT AQP9 BCKDHA CORO7 RPH3A PRIMA1 TENT5C CRACDL RGS6 CPAMD8 IKBKB FNBP1L KRT80 IL17F ANKS1A CTSH DNMT1 MICAL2 GSDMD BRSK1 ADAM19 IL1R1 LAMA2 CDCA7 FAM180A PPP1R15A TEK GDF7 CACNG1 SHROOM2 PKIA RAB39A NSD2 FRMD5 FURIN ANAPC1 EHBP1 PRORP OPCML CLRN3 VSTM2L NCLN SALL1 IL7 SGMS1 GARRE1 ZBTB32 HCK RPTN CTLA4 PTPRE PTMS RDM1 TRIP13 EPN2 RBM17 AOPEP TREML2 NCF2 DNAJA3 CRY1 LINGO1 KLHL42 RAB31 NOS1 PHF21A ST8SIA2 S1PR4 HRH4 PALM2AKAP2 LHFPL2 NIPAL4 SIRT2 MPRIP FBXO4 ANKS1B DUSP16 MAF KIF19 PBK HORMAD2 PLCG2 CDC16 MACROD1 RAP1GAP2 SPTB ADPGK FFAR2 ABR USP10 ABLIM1 UQCRHL BLM ZNF536 VKORC1L1 CHST8 SLC5A1 CYP4X1 NOL9 POTEH SUPT4H1 GPR15 LCNL1 PRDM1 DEPDC1 PLG AGPAT4 CCL20 B9D2 S100A7 TRIB1 ULK1 RBM39 PYGM SYN2 AHRR VASH2 AHNAK SPINK5 CAMSAP2 PPARG COL5A3 GPR25 NCAM1 TTYH2 PSG1 NR1D1 GPR68 LGI4
Column: 41467_2026_76101_MOESM6_ESM.xlsx-Treg_CCR10-name

Paper: PMC13586225 (part 8 of 11)
